Paper: PMC5452050
Gene lists read by software from the paper's tables and supplementary files (Rummagene). Names were converted to human gene symbols, whatever the organism studied; row order is not kept.

Column: ao7b00144.nxml--kinase
Caption: basis of profiling the Kd values for a subset of kinases inhibited by 1 (**Table 7**)  Kd Values for 5eCLK1CLK4CSF1REPHB6FLT3JAK1 (JH2 domain-pseudokinase)JAK2 (JH1 domain-catalytic)NEK10PDGFRBPIK4CBPIP5K1CTYK2 (JH1 domain-catalytic)TYK2 (JH2 domain-pseudokinase)
Genes (9): CLK1, CLK4, CSF1R, EPHB6, FLT3, NEK10, PDGFRB, PI4KB, PIP5K1C

Column: ao7b00144.nxml--kinase_1
Genes (12): LCK, MERTK, MINK1, NEK10, NTRK1, PDGFRB, PI4KB, PIP5K1C, PRKCQ, PRKD3, SRC, TYRO3
